Paper: PMC12594264
Source: Rummagene, which extracts columns of genes from supplementary tables. Genes are given as human symbols even where the study used another organism, and not in the table's order.

Column: iovs-66-14-2_s001.pdf-1-Supplemental_Table_2_TaqMan_Probes_used_for_qPCR
Genes (10): ARR3, PRPH2, NRL, GAPDH, RCVRN, CASP3, USH2A, VSX2, OTX2, CRX
